Gene lists read by software from the paper's tables and supplementary files (Rummagene). Names were converted to human gene symbols, whatever the organism studied; row order is not kept.

Genes (11): ACAN, ALPL, BGLAP, COL2A1, EIF2B1, FABP4, LPL, MRPL19, PPARA, RUNX2, TCEAL1
Column: SCI2017-2541275.nxml--Gene_name
Caption: μl 40x ROX internal reference dye. The primer sequences and concentrations are displayed in **Table 1**  Primer and probe details: gene name, accession number, sequences of forward and reverse primers and probes, and primer concentrationsMRPL19EIF2B1p16ink4ap21p53NanogRUNX2ALPLOCNPPARγAdipsinLPLFABP4SOX-9COL2A1ACAN

Paper: PMC5434475
